Gene lists read by software from the paper's tables and supplementary files (Rummagene). Names were converted to human gene symbols, whatever the organism studied; row order is not kept.

Genes (20): ACO2, ATG16L1, CBX3, CNTF, CREM, DENND1B, FAM111A, FOXD1, GPR22, HNRNPA2B1, LMAN2, NFKB2, PHF5A, PRR7, RHOA, SKAP2, STARD3, TCTA, TPD52L2, UBAC2
Column: main.nxml--Implicated_genes
Caption: In colonoids, associated IBD loci contacted 43 genes (**Table 2**)  Variant-to-Gene Mapping Implicated IBD Putative Effector Genes in ColonoidsACO2ASCC2C1orf106C5orf56CBLL1CD6CDH3CEBPGCOG5CUL2DAG1DLDDOCK7DUS4LFAM213AFNDC3AFOXD1GDF9GNPDA1HOXA-AS2HOXA-AS3HOXA3HOXA5HOXA9LMAN2MAML2PHF5APRR7PRR7-AS1SATB1SBNO2SKAP2SLC2A13SPATA7SPRED2TEFTMED10TNFSF15TRIM25TSPAN14UQCRQZFP90TBC1D5

Genes (39): ACO2, ASCC2, CBLL1, CD6, CDH3, CEBPG, COG5, CUL2, DAG1, DLD, DOCK7, DUS4L, FNDC3A, FOXD1, GDF9, GNPDA1, HOXA3, HOXA5, HOXA9, INAVA, LMAN2, MAML2, PHF5A, PRR7, PRXL2A, SATB1, SBNO2, SKAP2, SLC2A13, SPATA7, SPRED2, TBC1D5, TEF, TMED10, TNFSF15, TRIM25, TSPAN14, UQCRQ, ZFP90
Column: main.nxml--Genes

Paper: PMC7843407
